Paper: PMC3728287
Source: Rummagene, which extracts columns of genes from supplementary tables. Genes are given as human symbols even where the study used another organism, and not in the table's order.

Column: v1.xml-TABLE_IV-Hub_name
Genes (5): IL6, TNF, IL1A, MAPK1, FN1
